Source: Rummagene, which extracts columns of genes from supplementary tables. Genes are given as human symbols even where the study used another organism, and not in the table's order.

Genes (1260): A4GNT, AAR2, ABCA1, ABCB8, ABCC1, ABCC10, ABCC12, ABCC2, ABCC3, ABCF1, ABHD14B, ABITRAM, ACAD10, ACAD9, ACADM, ACADSB, ACE, ACER3, ACKR5, ACLY, ACO1, ACOT12, ACOT8, ACOX2, ACSBG1, ACTN4, ADA2, ADAM17, ADAMTS1, ADAMTS17, ADAMTS2, ADAMTSL3, ADAT1, ADCK2, ADCY7, ADGB, ADGRA1, ADGRG6, ADORA2A, ADRA2A, ADRB1, ADTRP, AFAP1L2, AFG2A, AGA, AGL, AGMO, AGPAT4, AHI1, AHSA1, AIF1L, AK7, AK8, AKIRIN2, ALDH6A1, ALMS1, ALPK1, ALPK3, ALX4, AMN, ANKFY1, ANKRD23, ANKRD33B, ANKRD53, ANKRD60, ANKS1A, ANO7, ANO9, ANP32B, ANPEP, ANXA6, AOX1, AP3D1, AP5M1, AP5Z1, APC2, APEH, APMAP, APOB, ARHGAP25, ARHGAP27, ARHGAP6, ARHGEF16, ARHGEF37, ARHGEF38, ARL16, ARL6IP5, ARPC5L, ARSA, ASAH1, ASB15, ASB16, ASIC5, ASNSD1, ASPM, ASXL1, ATAD5, ATF2, ATG13, ATG16L1, ATP1B1, ATP1B4, ATP2A1, ATP2C2, ATP5PB, ATP6V1H, ATP7B, ATXN1L, AVPR1B, AXDND1, B3GAT3, B3GNT7, B9D2, BAAT, BAIAP2, BAIAP2L2, BAZ2A, BBX, BCAP29, BCCIP, BCL2L12, BICDL1, BLK, BLOC1S3, BMP7, BPGM, BPIFB4, BPIFC, BRI3, BRK1, BTBD17, BUB1, C10orf105, C10orf71, C18orf21, C1orf146, C1orf216, C22orf23, C2CD4D, C3AR1, C5orf52, C6orf132, C6orf163, C8A, C8orf74, CABIN1, CABP4, CALCRL, CALD1, CALHM1, CALN1, CAPN6, CAPN7, CAPRIN1, CARNS1, CASKIN2, CASP2, CATSPER1, CATSPERB, CBLB, CCDC122, CCDC125, CCDC126, CCDC142, CCDC146, CCDC150, CCDC157, CCDC180, CCDC183, CCDC185, CCDC191, CCDC27, CCDC42, CCDC57, CCDC81, CCDC88A, CCDC88C, CCDC89, CCDC90B, CCDC97, CCL20, CCN1, CCN4, CCR4, CCR7, CCS, CD180, CD22, CD44, CD79A, CDC37, CDC42EP2, CDC6, CDH17, CDH6, CDHR5, CDK5RAP3, CDKL2, CDON, CDR2, CDT1, CEL, CENPF, CEP162, CEP170B, CEP295, CEP44, CEP63, CERS5, CFAP100, CFAP263, CFAP43, CFAP46, CFAP52, CFAP53, CFAP61, CFAP91, CFI, CFP, CGN, CGNL1, CHAD, CHAF1A, CHRDL1, CHRNA1, CHRNA9, CIAO3, CIART, CIITA, CILP2, CIMAP1C, CIMAP1D, CIMAP2, CIMIP6, CIP2A, CLDN2, CLDN4, CLEC16A, CLHC1, CLIC6, CLN6, CLSPN, CLTB, CMKLR1, CMKLR2, CNDP2, CNGA2, CNN1, CNPPD1, CNR2, CNTLN, CNTRL, COL12A1, COL17A1, COL18A1, COL1A1, COL4A1, COL4A4, COL4A6, COL5A2, COL6A3, COL8A2, COLEC12, COLGALT1, COMTD1, COP1, COQ10A, COQ5, COQ8A, CORO2A, COX6B1, CPED1, CPLANE1, CPOX, CPXM1, CRACDL, CRISPLD2, CROT, CRTAC1, CRY2, CRYBA2, CSNK1E, CSPG4, CSRNP2, CTBS, CTC1, CTNND1, CTR9, CTSB, CTSS, CUBN, CUTC, CXCL8, CXCR3, CXCR5, CYBA, CYBB, CYBC1, CYP27A1, CYP2U1, CYP4V2, CYSLTR1, CYTIP, DARS1, DBT, DCAKD, DCT, DDX11, DDX25, DDX41, DECR2, DEF6, DENND1A, DENND1B, DENND2A, DENND2C, DEUP1, DFFB, DGAT2, DGKZ, DHRS1, DHRS7, DHRS9, DHRSX, DHX29, DHX36, DHX37, DHX57, DHX58, DHX8, DIPK2A, DKK1, DKK2, DMXL1, DNAH10, DNAH17, DNAH3, DNAH5, DNAH7, DNAI2, DNAI7, DNAJC10, DNASE1L1, DND1, DNER, DNMBP, DNMT1, DNTTIP2, DOCK10, DOLK, DPEP1, DPH5, DRAM2, DRC10, DRC2, DRC4, DRC5, DRC9, DSCC1, DST, DTX1, DTX3L, DUS4L, DUSP10, DYNC1LI2, DYNLT2B, EAPP, EBP, ECI1, ECSIT, EDEM2, EFCAB10, EFCAB13, EFHB, EFHC2, EIF2AK4, EIF2B5, EIF5B, ELOVL1, ELOVL5, ELP4, EME1, EMILIN3, EML6, EMP1, ENAM, ENDOD1, ENG, ENGASE, ENPEP, ENTPD1, ENTREP1, EPB41L2, EPHA1, EPHX2, EPOP, ERCC6L, ERI2, ERICH3, ERMP1, ETFDH, ETV7, EXD3, EXO1, EXOC3, EXOG, EXOSC10, EXT2, EXTL1, EYA1, F10, F13B, F3, F5, F8, FA2H, FAAH2, FAAP24, FABP2, FADS6, FAH, FAM107B, FAM111B, FAM120B, FAM135A, FAM13A, FAM184A, FAM185A, FAM194C, FAM221A, FAM3B, FAM8A1, FAN1, FANK1, FAP, FARSB, FAS, FASTKD2, FAT2, FBH1, FBLN1, FBXL12, FBXL8, FBXO16, FBXO25, FBXO34, FEM1C, FERMT1, FFAR2, FGF21, FGF9, FGFR4, FH, FILIP1, FLAD1, FMO4, FN3K, FNBP4, FNDC3A, FNIP2, FOXJ2, FOXRED1, FRMPD1, FRRS1L, FRS3, FSIP2, FUT4, FYB1, FYCO1, FZD10, G6PC3, GAL3ST3, GALK1, GALNS, GAMT, GAS2L1, GAS2L2, GATM, GCHFR, GCNT3, GCNT4, GEM, GEMIN4, GFM1, GGCX, GGH, GJA4, GKAP1, GKN1, GLA, GLB1, GLCE, GLP2R, GMFB, GNAT1, GNPDA2, GNPTG, GOLGB1, GOLM1, GORASP2, GOT2, GPATCH3, GPBAR1, GPLD1, GPR119, GPR132, GPR142, GPR143, GPR146, GPR160, GPR161, GPR171, GPR174, GPR179, GPR18, GPR65, GPR84, GPRIN3, GRN, GSX2, GTF3C2, GTSF1L, GUCY2C, GUCY2D, GUSB, GXYLT2, H6PD, HACL2, HADHA, HADHB, HAO1, HCN1, HDAC6, HEATR5B, HEATR6, HEPH, HEXB, HHLA1, HIBCH, HMCN1, HMGCL, HMMR, HMOX1, HNRNPLL, HOOK3, HOXD10, HPD, HPS3, HPS6, HRH1, HSD11B1, HSD11B2, HSD17B2, HSD3B7, HSDL2, HTATSF1, HTR1B, HTRA1, HYAL1, HYAL2, IAH1, IDH1, IDNK, IDS, IFI30, IFNAR1, IFNGR1, IGDCC4, IGSF10, IGSF22, IGSF9, IL17RA, IL17RC, IL18R1, IL2RG, IL7R, ILKAP, IMPG2, INF2, INVS, IP6K3, IQUB, ITGA2, ITGA2B, ITGA4, ITGB8, ITPRIP, ITSN1, JAK1, KATNIP, KCND1, KCNG4, KCTD19, KDELR3, KDSR, KEL, KIAA0586, KIAA1614, KIF13B, KIF18B, KIF24, KIF26B, KIF9, KLF7, KLHL8, KRI1, KRT80, KYAT3, LACTB2, LACTBL1, LAMA1, LAMA2, LAMC1, LAMC2, LAPTM4A, LARS1, LCT, LDHB, LDLR, LDLRAD1, LGALS3, LGALS4, LGR4, LGR6, LIFR, LIG1, LIMCH1, LIPG, LMAN1, LMNTD1, LMOD1, LMTK1, LPCAT4, LPIN2, LPIN3, LRAT, LRIT2, LRRC34, LRRC39, LRRC47, LRRD1, LRRIQ1, LRRK1, LRRK2, LSR, LTBP2, LUM, LURAP1, LUZP1, LY6E, LYSMD1, LYVE1, MAD2L1BP, MALRD1, MALSU1, MAN2C1, MAOB, MAP1A, MAP2K7, MAP3K5, MAP7D3, MAP9, MARCO, MARVELD2, MAST2, MC2R, MCAM, MCF2, MCHR1, MCM10, MCM5, MCUB, MDH1B, MDM2, MECR, MEIOB, MELK, METTL1, METTL15, METTL21C, METTL25B, METTL26, METTL4, MFGE8, MFN1, MGP, MIMS1, MINDY2, MINDY4B, MINPP1, MKRN2OS, MLH3, MLPH, MMS19, MMS22L, MNAT1, MOCOS, MOGAT2, MORN3, MOV10, MOV10L1, MPEG1, MPHOSPH9, MPI, MPRIP, MRE11, MRI1, MROH2B, MROH8, MRPS7, MST1R, MTCH2, MTERF2, MTHFR, MTIF3, MTMR9, MTRR, MVP, MYBBP1A, MYCBP2, MYCBPAP, MYH7B, MYL5, MYLK3, MYO10, MYO18A, MYO6, MYO7B, MYOM1, MYOM2, MYOM3, MYOZ1, MYOZ2, N4BP2L2, NAALADL1, NAALADL2, NAGA, NAGLU, NAPEPLD, NAT10, NBR1, NCAN, NCAPD2, NCAPH, NCEH1, NCKIPSD, NDUFA7, NDUFB3, NDUFS3, NDUFV1, NEB, NEK5, NELL1, NEU1, NEU4, NEURL1, NEXN, NFKB2, NGDN, NHSL3, NIBAN2, NIN, NIPA2, NKX2-5, NLRX1, NME7, NMI, NNT, NOB1, NOL9, NPC1, NPFFR2, NPHS1, NPHS2, NPL, NR1H4, NR3C1, NRBP2, NRDE2, NSMCE2, NSRP1, NUCKS1, NUDT16, NUDT7, NXPH2, NYX, OASL, OGFOD3, OGFR, OLFM4, OMA1, OPRD1, OPTN, OR11L1, ORC1, ORC4, OSBPL6, OTOG, OTOP2, OTOP3, OXR1, P4HB, PAF1, PAFAH2, PANK1, PANX3, PARG, PARP16, PARP3, PCARE, PCDH18, PCDH8, PCNX2, PCYOX1, PDE4D, PDGFRB, PDGFRL, PDIA2, PDZD2, PDZD7, PDZRN3, PER2, PEX11A, PEX26, PFKM, PFN4, PGAP1, PGAP4, PGM1, PGM2L1, PGM5, PHF11, PHKB, PHYH, PICALM, PIGG, PIGS, PIK3AP1, PIK3C2B, PIK3CB, PIK3R5, PIN4, PITHD1, PJVK, PKP2, PKP3, PLAA, PLAU, PLBD2, PLCB2, PLCH2, PLEKHS1, PLPP6, PLXNB3, PLXNC1, PM20D1, PMFBP1, PMS2, PNPLA6, POC1B, POGLUT2, POLD1, POLE, POLE2, POLG, POLI, POLK, POLR1E, POLRMT, POR, PPA2, PPEF2, PPIL2, PPL, PPOX, PPP1R2, PPP1R37, PPP1R3A, PPP1R42, PRDM1, PRKDC, PRMT2IP, PROCR, PROM2, PROS1, PROSER2, PROZ, PRPF18, PRRG3, PRSS16, PRSS53, PRUNE1, PSD, PSMB1, PSMD10, PSMD14, PSME4, PTAFR, PTAR1, PTCHD3, PTF1A, PTGR1, PTGR3, PTGS1, PTPN22, PTPN23, PTPRJ, PUS10, PUSL1, QDPR, QNG1, QRICH2, RAB11A, RAB1A, RAB3GAP1, RAB9B, RABEP1, RAD17, RAD50, RAG1, RAG2, RALGAPA2, RAPGEF6, RARS1, RAVER2, RBM19, RBP3, RD3, RD3L, RDH5, REEP4, RELL1, RFC1, RGL3, RGS11, RGS12, RGS20, RGS21, RGS22, RGSL1, RHBDF2, RHCG, RHOBTB1, RIBC1, RIC8A, RIGI, RIMS3, RIPK4, RMND1, RNASEL, RNF111, RNF112, RNF126, RNF222, RNF41, RNPEP, ROPN1L, RP1L1, RPAIN, RPAP1, RPGRIP1, RPS6KA4, RPS6KA5, RPUSD4, RRP15, RRP7A, RRP9, RSPH9, RUSC2, RUSF1, S1PR4, SACK1H, SAMD13, SAMD7, SAMHD1, SAMSN1, SANBR, SARAF, SASH3, SAXO6, SC5D, SCAMP2, SCARB1, SCD, SCN1B, SCN4A, SCP2, SCRN1, SCRN2, SDAD1, SDCBP, SDF2, SDHA, SDK1, SDR39U1, SDSL, SEC16A, SEMA7A, SENP7, SERGEF, SERINC1, SERPINA10, SERPINB12, SERPINC1, SERPIND1, SETX, SFI1, SGK3, SGMS1, SGPP1, SH3BP1, SH3BP4, SHANK2, SHANK3, SHISA5, SHISA8, SHMT1, SHQ1, SIDT1, SIMC1, SIRT3, SKAP1, SKIC3, SKP2, SLC11A2, SLC13A2, SLC15A1, SLC15A3, SLC16A10, SLC16A12, SLC18A3, SLC18B1, SLC19A2, SLC1A3, SLC23A2, SLC26A11, SLC27A1, SLC29A3, SLC29A4, SLC2A2, SLC2A6, SLC31A1, SLC33A2, SLC35C1, SLC35F6, SLC35H1, SLC38A1, SLC38A9, SLC39A2, SLC39A6, SLC40A1, SLC46A3, SLC4A9, SLC5A7, SLC6A14, SLC8B1, SLX4, SMARCAL1, SMC2, SMC4, SMC5, SMC6, SMCR8, SMTNL1, SNAPC4, SOAT1, SOWAHB, SOX12, SOX13, SPAG17, SPAG9, SPEF2, SPG11, SPNS3, SPRED2, SPTB, SPTBN2, SPTLC2, SRCAP, SRM, SSH1, SSH2, SSH3, ST14, ST3GAL5, ST8SIA5, STARD4, STIMATE-MUSTN1, STK10, STK17B, STK31, STK32C, STX4, STX5, SUCLG2, SULT1C2, SURF4, SV2B, SV2C, SVEP1, SYAP1, SYNE1, SYNE2, SYNM, SYNPO2, SYNPR, SYT7, SYT8, SYTL3, TAAR1, TAAR2, TAB1, TAFA1, TARBP2, TAS2R9, TBC1D15, TBC1D20, TBC1D8, TCIRG1, TDRD7, TDRD9, TDRKH, TECPR1, TEKTL1, TEP1, TFPT, TFRC, THOC3, THRB, THYN1, TICAM1, TICRR, TIGD3, TIMD4, TIMELESS, TIMP3, TIMP4, TIPIN, TK1, TKFC, TLR5, TLR7, TM2D1, TM9SF2, TMBIM1, TMC5, TMC6, TMC7, TMCC3, TMED10, TMEM132A, TMEM144, TMEM175, TMEM178A, TMEM186, TMEM54, TMEM80, TMEM87A, TMEM98, TMPRSS7, TNFRSF13B, TNIK, TNS2, TNXB, TOGARAM2, TOMM70, TONSL, TOR3A, TP53BP1, TPRN, TRAF2, TRIAP1, TRIM56, TRIP11, TRMT10C, TRPA1, TRPM2, TSN, TSNAX, TSPAN12, TSR3, TSSC4, TTBK1, TTC13, TTC16, TTC17, TTC22, TTC3, TTI1, TTLL5, TTLL7, TTPA, TUBGCP4, TUBGCP6, TUFT1, TUSC3, TXLNB, TYK2, TYMP, TYRP1, TYW5, UACA, UBA7, UBAP1L, UBE3C, UBL3, UGT8, UNC13C, UPB1, URB1, USH2A, UST, UTP25, VPS13C, VPS37B, VPS45, VPS4B, VPS72, VSIG2, VTN, VWA3B, VWA8, WASHC5, WASL, WDHD1, WDR12, WDR53, WDR6, WDR64, WDR70, WDR72, WDR73, WDR81, WDR82, WDR87, WDR89, WNK1, WNK4, WNT8A, WRAP53, WRAP73, WRNIP1, WWP1, XIRP2, XKR8, XRCC4, XRCC5, XRRA1, ZAR1, ZBTB16, ZC3H12A, ZDHHC13, ZDHHC24, ZDHHC4, ZDHHC6, ZMYND12, ZNF488, ZNF622, ZNF740, ZRANB3
Column: ncomms13107-s3.xlsx-Python-Gene_Name
Caption: Supplementary Data 2Positively selected genes (PSGs) and genes with relaxed selective constraints (RSGs) and their affected lineage

Genes (1529): AAK1, AASS, ABCA1, ABCA12, ABCA4, ABCC12, ABCC2, ABHD12, ABHD14A, ABHD18, ACADM, ACAN, ACBD4, ACE, ACKR5, ACLY, ACP2, ACP6, ACTR8, ACVR1C, ACVR2A, ACVR2B, ACY3, ADA, ADAD1, ADAMTS1, ADAMTS7, ADARB2, ADAT3, ADCK1, ADCK2, ADCY10, ADCYAP1, ADGRD2, ADGRG2, ADGRG6, ADGRV1, ADORA1, ADORA2A, ADRB1, AEBP2, AFG1L, AGBL5, AGFG1, AGPAT3, AGPAT4, AGTR2, AGXT2, AHR, AIMP2, AIPL1, AK8, AKAP1, AKAP12, AKAP9, AKT3, ALAD, ALCAM, ALDH16A1, ALG13, ALG14, ALG5, ALKBH8, ALPK3, ALS2, ALX4, AMER2, AMIGO1, AMOT, AMOTL2, AMPD1, ANKDD1A, ANKIB1, ANKLE1, ANKMY1, ANKMY2, ANKRD10, ANKRD16, ANKRD17, ANKRD28, ANKRD33, ANO7, ANO9, ANP32B, ANPEP, AP5M1, APAF1, APC2, APEH, APEX2, APOB, AQP2, ARAP3, ARB2A, ARCN1, ARG2, ARHGAP12, ARHGAP18, ARHGAP20, ARHGAP21, ARHGAP27, ARHGAP28, ARHGAP29, ARHGAP32, ARHGEF26, ARMC2, ARMC7, ARPC2, ASAP3, ASB3, ASPM, ASZ1, ATAD1, ATF7IP, ATG4D, ATP11B, ATP11C, ATP5F1D, ATP5PD, ATP6V0D1, ATP6V1C2, ATP7B, ATP8B1, ATRX, ATXN2L, AURKA, B3GNT5, B4GALNT1, B9D2, BAG4, BAG5, BBS12, BBS2, BBS4, BBX, BCAP29, BCHE, BCL9L, BCO2, BCS1L, BIVM, BKGD, BLOC1S2, BLTP1, BLZF1, BMP15, BMPR1B, BMPR2, BOD1L1, BPHL, BPIFC, BRI3, BRMS1L, BRPF3, BRWD1, C10orf105, C11orf65, C1QBP, C1QTNF2, C1orf216, C6orf118, C6orf132, C6orf58, CABIN1, CABP4, CACNA1D, CACNA1G, CALCRL, CALHM1, CAMK1G, CAMKK1, CAMKV, CANX, CAPN2, CAPN9, CARNS1, CASP10, CATSPERD, CBX8, CCDC15, CCDC150, CCDC157, CCDC174, CCDC183, CCDC185, CCDC28A, CCDC32, CCDC39, CCDC40, CCDC43, CCDC63, CCDC66, CCDC68, CCDC77, CCDC88B, CCDC88C, CCN1, CCNL1, CCNL2, CCNY, CD276, CD44, CDC37, CDC42BPB, CDC50A, CDCA7L, CDH17, CDH24, CDH26, CDHR5, CDKN1B, CELSR1, CELSR3, CEMIP2, CENPC, CENPF, CENPK, CENPL, CEP112, CEP135, CEP15, CEP162, CEP170, CEP170B, CEP290, CEP44, CEP55, CEP57, CEP85, CER1, CERS5, CFAP206, CFAP43, CFAP52, CFAP54, CFAP61, CFAP65, CFAP73, CFI, CFTR, CGNL1, CHAD, CHAF1A, CHCHD10, CHD1L, CHD2, CHKA, CHORDC1, CHRAC1, CHRDL1, CHTF18, CHUK, CILP2, CIMAP2, CIRSR, CKAP2, CLASP1, CLCN5, CLDN23, CLIC6, CLK1, CLMN, CLN8, CLPP, CLTB, CLU, CMKLR1, CMKLR2, CMTR1, CMYA5, CNBD2, CNDP2, CNGA3, CNGB3, CNPY1, CNR2, CNTF, COASY, COBL, COCH, COL12A1, COL17A1, COL18A1, COL1A1, COL2A1, COL4A1, COL4A4, COL4A6, COL5A2, COL6A2, COL8A1, COL8A2, COLGALT1, COMMD2, COMP, COQ10A, COQ6, CORO2A, CORO2B, CPAMD8, CPB1, CPEB4, CPLX4, CRACDL, CRACR2B, CRB1, CRCP, CREB5, CRELD1, CRELD2, CRHR1, CRISPLD1, CRISPLD2, CRYBA2, CRYBG2, CRYL1, CSF1, CSF1R, CSF3, CSPG4, CSRNP1, CTSH, CUBN, CWC22, CWC25, CWF19L1, CWF19L2, CXCL8, CXCR4, CXXC1, CXorf58, CYB5R4, CYC1, CYP27A1, CYP2U1, CYTH4, D2HGDH, DACT1, DAG1, DBI, DBNL, DBR1, DCBLD1, DCDC2B, DDHD1, DDX18, DDX24, DDX25, DDX28, DDX39A, DDX4, DDX54, DDX59, DENND1B, DENND1C, DERA, DFFA, DGAT1, DGKE, DHH, DHRS1, DHRS7C, DHX29, DHX58, DHX9, DISP1, DLGAP5, DLK2, DNAAF19, DNAAF2, DNAAF6, DNAH1, DNAH7, DNAI3, DNAJB4, DNAJC25, DNAJC3, DNAJC7, DNAJC8, DNTTIP2, DOCK7, DOCK8, DOCK9, DPAGT1, DPP10, DPP4, DPYSL4, DRC1, DRC5, DRC8, DRD4, DSG2, DSP, DST, DTX3L, DXO, DYNC2H1, DYRK3, DZIP1L, E2F8, EARS2, EBNA1BP2, ECRG4, EDAR, EEA1, EFCAB13, EFEMP1, EFHC2, EGF, EGFLAM, EHHADH, EIF2D, EIF3D, EIF3J, EIF5B, ELAC1, ELAPOR1, ELOVL2, ELOVL5, ELP3, EME1, EMILIN3, ENG, ENKD1, ENKUR, ENO4, ENPEP, ENPP3, EPC1, EPG5, EPHB1, EPHX2, EPPK1, EPS8L2, EPS8L3, ERAP1, ERC1, ERCC6L, ERCC6L2, ERGIC3, ERICH3, ERICH6, ERMP1, ESCO2, ESF1, ETV2, EXD3, EXOC1, EXTL1, EZH1, EZR, F2, F2R, F5, F8, FAM120B, FAM13A, FAM149B1, FAM171B, FAM184A, FAM222B, FANCE, FANCM, FANK1, FAS, FASTKD2, FASTKD3, FBF1, FBL, FBLN5, FBXL12, FBXL15, FBXL20, FBXO15, FBXO4, FBXO41, FBXO47, FBXW9, FEM1C, FER1L6, FGD6, FGF1, FGF2, FGFR4, FILIP1, FILIP1L, FIP1L1, FKBP10, FKBP11, FKBP7, FKBP8, FLNB, FLT1, FMO5, FMOD, FNIP2, FOXRED1, FREM1, FREM3, FRMD1, FRMPD1, FRRS1, FRS3, FSCN3, FSD1L, FST, G6PC3, GABRP, GABRR2, GALC, GALNT12, GALNT6, GALR2, GALR3, GAPDHS, GAS2L3, GAS6, GBF1, GCLC, GDF5, GDF9, GDPD2, GFM1, GGT5, GHR, GHSR, GJA10, GJB2, GJD4, GKAP1, GLCE, GLG1, GLI2, GLI3, GLO1, GLYCTK, GLYR1, GMCL1, GMPR, GMPS, GNAO1, GNAT1, GNAT2, GNB3, GNGT2, GNMT, GNPDA1, GNS, GOLGA1, GOLGA4, GOLGB1, GOLM2, GOT1, GPATCH8, GPKOW, GPR158, GPR161, GPR176, GPR179, GPR37, GPR63, GPR65, GPR83, GPRC5C, GPX4, GRAMD2A, GRB7, GREM2, GRIK1, GRIN2A, GRK7, GRN, GSTCD, GTF2I, GTF3C1, GTF3C2, GTF3C3, GTPBP4, GTSF1L, GUCA1A, GUCA1B, GUCA1C, GUSB, H6PD, HACD2, HACL2, HADHA, HADHB, HAUS1, HAUS6, HCCS, HCFC2, HDAC9, HEBP1, HEPACAM, HEPACAM2, HEPH, HERC2, HERC3, HHIPL1, HHLA1, HIBCH, HID1, HIF1A, HINT1, HLF, HLTF, HMCN1, HMGCS2, HMGXB3, HMGXB4, HNRNPD, HNRNPLL, HOOK1, HOXD13, HSD11B1, HSD17B4, HSP90AA1, HSPA14, HSPA8, HTR1D, HTR2A, HTR2C, HTR4, HTR5A, HYAL2, HYAL3, HYLS1, IBSP, IDH2, IFI35, IFRD1, IGF2BP3, IGFBP4, IGFBP7, IGFN1, IKBIP, IKZF3, IKZF4, IL10RA, IL11, IL12B, IL17RD, IL17RE, IL17REL, IL18R1, IL1R2, IL23R, IMPG1, INF2, INHA, INHBA, INKA2, INO80B, INPP1, INPPL1, INTS12, INTS7, IPO13, IQGAP2, IQSEC1, IRAG1, IRF1, ISCU, ITGA1, ITGB1BP1, ITGB4, ITPKA, ITPR1, ITPRIPL1, JCAD, JUN, KANSL1, KASH5, KAT2B, KBTBD3, KBTBD8, KCNA10, KCNB1, KCNG4, KCNQ1, KCNQ4, KCNS3, KDELR3, KDM2A, KIAA0586, KIAA1191, KIAA1549L, KIAA1755, KIF11, KIF13B, KIF18A, KIF21B, KIF22, KIF25, KIF26A, KIF2C, KIF5B, KIF6, KIFBP, KIFC3, KL, KLHDC7A, KLHDC8A, KLHL5, KLHL7, KMT2A, KMT2C, KNL1, KNOP1, KPNB1, KRI1, KRT7, KRT80, KTN1, LACC1, LACTB, LACTBL1, LAMA1, LAMC2, LATS2, LCA5, LCOR, LCT, LDLR, LEMD2, LEMD3, LENG1, LETMD1, LGALS4, LGR5, LIFR, LIMA1, LIPT1, LMLN, LONRF1, LPAR1, LPAR5, LRFN5, LRIG1, LRIG2, LRIT1, LRIT2, LRP2, LRP2BP, LRP5, LRP8, LRR1, LRRC24, LRRC41, LRRC45, LRRC74A, LRRC9, LRRFIP2, LRRIQ3, LRRIQ4, LRRK2, LSM14A, LSS, LTAP1, LTV1, LUZP1, LZTR1, MACF1, MACIR, MAK, MALRD1, MAML2, MAN1B1, MAN2A2, MAN2B1, MAP1A, MAP3K15, MAP3K8, MAP6, MAP7, MAP7D2, MAPDA, MAPKAP1, MAPKBP1, MARCKS, MAST2, MAST3, MATN4, MAX, MBD4, MCFD2, MCM3, MCM5, MCM8, MCM9, MCOLN2, MCPH1, MCRIP1, MDH1, MDN1, MEAK7, MED17, MED23, MED24, MEGF10, MEOX1, MERTK, METTL17, MFF, MFGE8, MFN1, MFSD1, MFSD11, MFSD6, MGA, MGAT4A, MIA3, MIEF1, MIEF2, MIEN1, MINAR1, MINDY3, MIOS, MIP, MIS18BP1, MISP, MLF2, MLIP, MLLT6, MLNR, MLX, MME, MMP19, MMP2, MNS1, MOV10, MOV10L1, MPDZ, MPI, MPND, MPP3, MPP7, MPV17L2, MPZL1, MRE11, MROH8, MRPL16, MRPL4, MRPL49, MRPL58, MRPS18A, MRPS18B, MRPS25, MRPS34, MRPS5, MTBP, MTERF3, MTHFSD, MTIF2, MTMR4, MTMR8, MTO1, MTREX, MTURN, MUC6, MUTYH, MYADM, MYBL1, MYCBPAP, MYF5, MYLK, MYLK4, MYO10, MYO18A, MYO1B, MYO7B, NABP2, NACA, NACC1, NAF1, NANP, NASP, NAV2, NAV3, NBAS, NBR1, NCAN, NCAPD2, NCAPG2, NCEH1, NCF1, NCKAP1, NCOA2, NCOA6, NDC80, NDRG1, NDUFAF1, NDUFAF3, NDUFB7, NELFCD, NELL2, NEMF, NETO1, NEUROD6, NFATC1, NGF, NHEJ1, NHSL1, NIBAN2, NID1, NIFK, NIN, NIPA1, NKIRAS1, NME8, NNT, NOA1, NOB1, NOL8, NOLC1, NOTCH3, NPBWR1, NPC2, NPFFR2, NPHP3, NPHS1, NPNT, NPR2, NPTX1, NR1H4, NRG2, NRIP3, NRM, NSD1, NSL1, NSMCE2, NSUN2, NT5DC1, NT5E, NUCB2, NUP153, NUP210, NUP43, NUP62CL, NUP88, NUS1, NXPH1, OASL, ODF2L, OMA1, OMG, OPN1SW, OPRD1, ORMDL2, OS9, OSBP, OSBPL8, OSTF1, OTOG, OTOGL, P2RY12, P2RY13, P2RY14, P3H3, P4HA1, P4HA2, PABPC1L2A, PACSIN2, PACSIN3, PAIP1, PALLD, PAM, PAN2, PAPLN, PAQR7, PARD3, PARN, PARP3, PARP4, PARP8, PARPBP, PARVB, PASK, PAWR, PAXIP1, PCARE, PCBP3, PCDH15, PCDHAC1, PCGF2, PCNX2, PCSK1, PCSK9, PDC, PDCD11, PDCD2L, PDE10A, PDE3B, PDE4DIP, PDE6C, PDE8B, PDE9A, PDIA3, PDK4, PDPR, PDS5B, PDSS2, PDZD11, PDZD2, PECR, PEF1, PEPD, PER2, PEX1, PEX11A, PEX11G, PEX6, PFN4, PGF, PGLYRP2, PGR, PGS1, PHC1, PHIP, PHTF1, PIEZO2, PIGG, PIGH, PIK3C3, PIK3R3, PIM2, PIRT, PITRM1, PIWIL2, PKP2, PKP3, PLA2G4A, PLA2G6, PLA2G7, PLAA, PLAUR, PLB1, PLCXD2, PLEC, PLK3, PLXNB3, PLXNC1, PMFBP1, PMS1, PNLDC1, PNMT, POC5, PODNL1, POLDIP3, POLG2, POLR1E, POLRMT, POSTN, POT1, POU2AF1, POU2AF2, POU6F2, PPEF2, PPIL4, PPL, PPP1R9A, PPTC7, PRADC1, PREX2, PRKAG1, PRKAG2, PRKD1, PRKG1, PRMT2IP, PROM1, PROZ, PRR14, PRRC1, PRSS53, PRSS8, PRUNE2, PRX, PSD, PSD2, PSENEN, PSMC3IP, PTCHD3, PTGFR, PTGR1, PTGS1, PTGS2, PTK7, PTPN13, PTPN2, PTPN22, PTPN7, PTPRJ, PYROXD2, QRICH2, QSOX1, QTGAL, R3HDML, RAB37, RAB3GAP1, RABEP1, RABL6, RAD21, RAD51AP2, RAD52, RAG2, RALA, RAMP2, RASAL2, RASEF, RAX, RBBP6, RBCK1, RBFOX2, RBM11, RBM15B, RBM19, RBM46, RBMX2, RBSN, RCN1, RCVRN, RD3L, RDH5, RECQL, REPS2, REST, RETREG3, RFT1, RFTN1, RFX1, RGMA, RGS11, RGS20, RGS22, RGS9, RHBDD3, RHBDL2, RHOT2, RHPN2, RIF1, RIMS3, RIOK3, RIPK2, RNASEH2A, RNF112, RNF138, RNF14, RNF157, RNF17, RNF183, RNF25, RNH1, RNLS, RO60, RP1, RP1L1, RPAP1, RPGRIP1, RPL13A, RPS3, RPS6KB2, RPTOR, RPUSD2, RPUSD4, RRAGD, RRN3, RSPH1, RSU1, RTCA, RUFY1, RWDD1, RYR3, S1PR4, SAMM50, SART3, SASS6, SATL1, SCARA5, SCD, SCG3, SCN4A, SCNN1A, SCO1, SCP2, SCPEP1, SDC3, SDCCAG8, SDHB, SDR39U1, SEC16A, SEC22A, SEC24D, SEC61A1, SEMA4C, SERPINB1, SERPINE2, SERPING1, SFXN1, SGO1, SGSH, SGSM3, SH2D2A, SH3BP1, SH3BP4, SH3RF1, SHISA5, SHROOM4, SIAE, SIK3, SLAIN1, SLC12A4, SLC13A3, SLC16A8, SLC18A3, SLC18B1, SLC1A2, SLC1A7, SLC24A2, SLC24A4, SLC25A12, SLC25A17, SLC25A53, SLC26A11, SLC26A7, SLC26A8, SLC27A1, SLC2A12, SLC2A2, SLC30A10, SLC30A2, SLC30A3, SLC35B1, SLC35B4, SLC35G2, SLC36A4, SLC37A3, SLC38A10, SLC41A3, SLC44A3, SLC4A3, SLC4A5, SLC4A9, SLC6A1, SLC6A18, SLC6A2, SLC6A5, SLC6A6, SLC6A9, SLC9A3, SLCO5A1, SLMAP, SLTM, SMARCA1, SMARCAL1, SMARCD2, SMARCE1, SMC2, SMTN, SNAPC4, SNF8, SNRNP70, SNRPB2, SNTB2, SNU13, SOAT1, SOD1, SORBS2, SORT1, SOST, SOWAHD, SP2, SPA17, SPAG17, SPATA4, SPATA6L, SPDEF, SPEF2, SPG11, SPHK1, SPMIP4, SPNS3, SPRY3, SPTLC1, SPTY2D1, SQSTM1, SRF, SSB, SSC4D, ST14, ST3GAL1, ST8SIA2, ST8SIA5, STAB2, STAMBP, STARD13, STARD3, STARD5, STAT1, STBD1, STIL, STK17A, STK31, STK32A, STK33, STK36, STK4, STON2, STPG2, STX19, STX3, SUCNR1, SUGP2, SUPV3L1, SURF4, SYAP1, SYCP1, SYK, SYNC, SYNE1, SYNE3, SYNGR2, SYNGR4, SYT5, SYTL3, TAAR2, TAB1, TACC1, TACO1, TAF2, TANC2, TANGO6, TARBP2, TAX1BP1, TBC1D15, TBC1D19, TBC1D31, TBX18, TCERG1, TCTN3, TDP1, TDP2, TDRD12, TDRD5, TDRD7, TDRD9, TECPR1, TEDC1, TEFM, TENT2, TEP1, TERF2, TERT, TET3, TEX10, TEX2, TFAM, TFB2M, TFPT, TGFBR3, TGFBRAP1, THBS4, THG1L, THOC5, THOC7, THRA, THSD4, TIMMDC1, TIMP4, TK1, TKFC, TLR5, TM4SF18, TMC5, TMC6, TMEM109, TMEM114, TMEM132C, TMEM175, TMEM178A, TMEM186, TMEM200B, TMEM200C, TMEM247, TMEM259, TMEM43, TMEM50A, TMEM54, TMEM69, TMEM98, TMLHE, TMPRSS7, TMX1, TMX3, TNFAIP2, TNFRSF1A, TNIP1, TNPO2, TOMM70, TOP2A, TOR3A, TPD52L1, TPP2, TRAF7, TRH, TRIM2, TRIM24, TRIM25, TRIM56, TRIM72, TRIOBP, TRMT61A, TRPM1, TRPM2, TRPM8, TSEN2, TSGA10, TSHZ2, TSR3, TSSC4, TTC29, TTC38, TTC6, TTF2, TTLL10, TTLL4, TTLL7, TTLL9, TUFM, TULP1, TULP2, TUSC3, TUT7, TXNRD1, TXNRD3, TYK2, TYMP, TYRP1, UACA, UBA7, UBAP1L, UBE3C, UBE4A, UBXN4, UBXN7, UGCG, UMODL1, UNC13C, UNC13D, UPB1, UPK1A, UQCC1, USH2A, USO1, USP19, USP2, USP34, USP44, USP53, UTP20, VAPB, VBP1, VDR, VEGFC, VEZT, VGLL2, VIPR2, VMA12, VPS13C, VPS36, VPS8, VWA3B, WARS1, WASF2, WASHC3, WDCP, WDR19, WDR27, WDR64, WDR7, WDR72, WDR77, WDR81, WDR89, WDR97, WIPF2, WIPF3, WNT16, WNT8A, WT1, XDH, XIRP2, XPC, XPNPEP2, XRCC6, YAE1, YDJC, YIF1B, YY1AP1, ZBBX, ZBED1, ZDHHC13, ZDHHC15, ZDHHC2, ZDHHC24, ZFHX4, ZFYVE16, ZFYVE9, ZIC5, ZMYND10, ZNF106, ZNF318, ZNF341, ZNF367, ZNF384, ZNF385B, ZNF395, ZNF410, ZNF451, ZNF462, ZNF469, ZNF512, ZNF598, ZNF653, ZNF750, ZNF804B, ZNHIT2, ZPBP2, ZPLD1
Column: ncomms13107-s3.xlsx-Colubroidea-Gene_Name
Caption: Supplementary Data 2Positively selected genes (PSGs) and genes with relaxed selective constraints (RSGs) and their affected lineage

Paper: PMC5059746 (part 2 of 4)
